Paper: PMC9338655
Source: Rummagene, which extracts columns of genes from supplementary tables. Genes are given as human symbols even where the study used another organism, and not in the table's order.

Column: 12876_2022_2451_MOESM3_ESM.xlsx-Sheet1-Gene_name
Caption: were predicted to be prognostic candidate biomarkers by univariate Cox regression analysis (Additional file **3**)  Additional file 3: Table S1. 179 prognostic related genes identified by univariate Cox regression analysis
Genes (179): A4GALT ABCA1 ABCA6 ABCA8 ABCA9 ABCC9 ABCE1 ABCG4 ABHD10 ACYP1 ADCY4 ADCY5 ADCY9 AGMAT AGPAT4 AK2 AKR1B1 ALDH18A1 ALDH1A3 ALDH1L2 ALOX5 AMD1 ANKZF1 AOC3 APEH AQP1 ATP1A2 ATP2B4 ATP6V1E1 ATP6V1G2 ATP8B2 AUH BDH1 BPNT1 CACNA1C CACNA1H CACNA2D3 CASP6 CDO1 CH25H CHDH CHST1 CHST10 CHST3 CHST7 CHSY3 CLIC4 COL5A1 COQ9 COX15 COX7A1 CXCR4 CYB5R3 CYBRD1 CYP1B1 DCN DDAH1 DEGS1 DIO2 DPYSL3 DSE DSEL ELOVL4 ENTPD6 FAAH FMO2 FOLR2 FOXRED1 GART GFOD1 GGT5 GLOD4 GLT8D2 GNPNAT1 GNS GOT1 GOT2 GPHN GPX3 GPX7 GSTZ1 HACL2 HMMR HYAL2 IDS IGFBP3 INMT KCNA5 KCNE4 KCNG1 KCNJ8 KCNK2 KCNMA1 KCNMB1 KCNS3 KCTD10 KCTD15 KL LTC4S MAN1C1 MSRB3 MTHFD2 NASP NDUFA10 NDUFS1 NDUFS3 NFS1 NIT2 NNMT NOS3 NOX4 NPR2 NUDT10 NUDT11 ODC1 OXSM PAICS PAM PANK1 PAPSS2 PAXIP1 PC PDE1A PDE2A PDE3A PDE7B PDE8B PGAM5 PGM5 PKP2 PLA2G4C PLA2G5 PLOD2 PTGES2 PTGIS PTGS2 RPIA RRM1 RRM2 SCN1B SDC2 SFXN2 SFXN4 SLC11A2 SLC12A4 SLC15A4 SLC16A4 SLC16A7 SLC22A17 SLC24A3 SLC27A1 SLC2A3 SLC33A2 SLC35A3 SLC35D2 SLC37A1 SLC39A4 SLC7A2 SLCO2A1 SLCO3A1 SMPD3 SOD3 SORD SOX9 ST3GAL1 ST3GAL4 ST6GALNAC6 STARD8 STC1 SULF1 SV2A TGDS TGFBI TPMT TRPC1 TYMS VCAN VKORC1 VLDLR

Column: 12876_2022_Article_2451.nxml--Gene_name
Caption: with nonzero LASSO regression coefficients were retained for multivariate Cox regression analysis (Additional file **2**)  The gene name and coefA4GALTABCA8ABCG4AGPAT4AKR1B1ATP8B2CHST3COX15CYP1B1ENTPD6NFS1NOS3NOX4NPR2ODC1PAPSS2PCPDE8BPTGISSDC2SFXN4SLC15A4SLC35A3SLC39A4
Genes (24): A4GALT ABCA8 ABCG4 AGPAT4 AKR1B1 ATP8B2 CHST3 COX15 CYP1B1 ENTPD6 NFS1 NOS3 NOX4 NPR2 ODC1 PAPSS2 PC PDE8B PTGIS SDC2 SFXN4 SLC15A4 SLC35A3 SLC39A4
